Gene lists read by software from the paper's tables and supplementary files (Rummagene). Names were converted to human gene symbols, whatever the organism studied; row order is not kept.

Genes (15): SLC17A1, SLC2A9, CUX2, SBF2, ABCG2, LRP2, USP34, BICC1, SHLD2, GCKR, HNF4G, IGF1R, ZNF318, BCAS3, MUC1
Column: 42003_2024_7338_MOESM1_ESM.pdf-2-Unnamed_0

Genes (19): LDLR, EHBP1, ANKDD1B, LIPG, CELSR2, ZHX3, GCKR, LIPC, NPEPPS, ABO, RGS12, PCSK9, TRPS1, ABCA1, APOE, FADS2, HS1BP3, OIT3, DOCK7
Column: 42003_2024_7338_MOESM1_ESM.pdf-3-Unnamed_0

Genes (9): NRG4, SLC22A13, SPAG17, HCRTR2, PRMT2IP, MAP7, ACSM3, SESN2, HNF1A
Column: 42003_2024_7338_MOESM1_ESM.pdf-4-Unnamed_0

Paper: PMC11659288
